Paper: PMC12772658
Source: Rummagene, which extracts columns of genes from supplementary tables. Genes are given as human symbols even where the study used another organism, and not in the table's order.

Column: nihpp-2025.12.29.25343142v1.nxml-Table_3-Locus
Genes (7): APOE GALC GBA1 LRRK2 MAPT RAB29 SIPA1L2
